Paper: PMC9687713
Source: Rummagene, which extracts columns of genes from supplementary tables. Genes are given as human symbols even where the study used another organism, and not in the table's order.

Column: biomedicines-10-02729.nxml--Primary
Caption: IHC was performed using the antibodies detailed in **Table 1**  Antibodies used in immunohistochemistryCD34VEGFACXCR4VE-cadherinSOD3
Genes (5): CD34 CDH5 CXCR4 SOD3 VEGFA
